Gene lists read by software from the paper's tables and supplementary files (Rummagene). Names were converted to human gene symbols, whatever the organism studied; row order is not kept.

Genes (7): BCL2 CFLAR LMNA MAPK8 FASLG XIAP CYCS
Column: oncotarget-09-29957.nxml--Death_receptor_signaling
Caption: that Death receptor signaling was upregulated by the knockdown of AQP1. (Figure 7, Table **3**)  Death receptor signaling pathway-related genes with expression levels in TE5 cells that were changed by the depletion of AQP1SymbolFASLGMAPK8CYCSLMNABCL2CFLARXIAP

Paper: PMC6057448
